Paper: PMC6999710
Source: Rummagene, which extracts columns of genes from supplementary tables. Genes are given as human symbols even where the study used another organism, and not in the table's order.

Column: molce-43-010.nxml--Regulator
Caption: tetherin plays a role in the autophagic degradation of both mitochondria and infecting viruses (**Table 1**)  Role of mitophagy regulator in infection and immunityPINK1/PARKINDJ-1TBK1Jnk2MKK3NIXNDP52p62OPTNLRRC25/LRRC59DISC1BST2 (Tetherin)
Genes (7): BNIP3L CALCOCO2 DISC1 MAP2K3 OPTN PARK7 TBK1
